Gene lists read by software from the paper's tables and supplementary files (Rummagene). Names were converted to human gene symbols, whatever the organism studied; row order is not kept.

Genes (99): FEN1, MMS19, MAD2L2, XPC, POLR2C, PNKP, XPA, BRCA2, GEN1, XRCC1, SMUG1, MUTYH, APTX, ALKBH1, MSH2, POLR2H, POLE, POLR2K, ERCC1, PCNA, RFC4, BLM, MUS81, ERCC5, RFC2, RPA1, ERCC4, RAD52, RAD54L2, MGMT, RPA3, ATRX, POLR2G, POLG, SLX4, PMS2, APEX1, TDP1, RECQL5, POLG2, POLD2, EXO1, REV1, POLR2F, MSH6, ATM, OGG1, RMI1, LIG1, MRE11, EME1, APLF, UNG, RPA2, RFC1, POLH, POLA2, LIG4, CETN2, RAD51C, POLR2A, SMC6, RAD50, XRCC6, HMGB1, RBX1, MLH3, POLL, POLD1, POLB, MSH3, LIG3, POLR2B, NTHL1, POLK, DDB2, TOP3B, MBD4, POLA1, RAD51, REV3L, NHEJ1, TOP3A, POLE2, XRCC5, POLR2D, TDG, MPG, DDB1, POLQ, POLR2E, RAD51B, MLH1, XRCC4, POLR2J, PARP1, APEX2, ERCC3, ERCC2
Column: 12862_2018_1288_MOESM1_ESM.xlsx-Sheet1-Gene_Name
Caption: We examined the Adineta vaga genome for **1**  All Examined DNA Damage Response Genes. This Excel file is a table containing all gene names, A. vaga genome accession numbers, genome coordinates, expression levels, and results of differential expression significance tests. (XLSX 132 kb)

Genes (10): NHEJ1, ERCC5, ERCC6, RAD51C, ERCC3, ERCC8, ERCC4, SLX4, ERCC2, RAD51B
Column: 12862_2018_1288_MOESM1_ESM.xlsx-Sheet1-Alternate_Gene_Name

Genes (95): MSH6, POLH, RMI1, XPA, REV1, RAD51B, POLA1, UNG, RPA3, ALKBH1, APLF, MBD4, POLL, ATRX, APEX1, OGG1, POLE2, TOP3B, XRCC1, NTHL1, BRCA2, MSH4, MGMT, BLM, MPG, MAD2L2, MSH5, POLR2B, LIG1, PMS2, MLH3, POLD1, POLK, DDB2, MUTYH, MSH3, RAD51, POLR2H, MLH1, POLR2K, APEX2, XRCC5, POLR2E, ERCC1, SLX4, XPC, POLG, POLA2, XRCC4, POLB, POLR2J, MSH2, SMC6, RFC4, POLD2, REV3L, GEN1, ATM, SMUG1, NHEJ1, MRE11, XRCC6, MUS81, POLR2G, RPA1, RAD51C, RFC1, PNKP, PCNA, POLG2, EME1, TDP1, POLE, MMS19, RAD52, PARP1, POLQ, RECQL5, LIG3, EXO1, POLR2C, HMGB1, APTX, RAD54L2, CETN2, RBX1, TOP3A, FEN1, LIG4, RFC2, RAD50, RPA2, POLR2F, POLR2D, POLR2A
Column: 12862_2018_Article_1288.nxml--Gene
Caption: We examined the Adineta vaga genome for **1**  Major Conserved Metazoan DDR GenesDirect Reversal (DR)PHRBALKBH1MGMTBase Excision Repair (BER)FPGNEIL1/2/3MPGOGG1AlkDMUTYHSMUG1MBD4NTHL1TDG/MUGUNG1UNG2APEX1APEX2PARP1XRCC1TDP1FEN1POLBLIG3Nucleotide Excision Repair (NER)RBX1CUL4DDB1, XPEDDB2CSA, ERCC8XPCRAD23CETN2XPAERCC1ERCC2, XPDERCC3, XPBERCC4, XPFERCC5, XPGERCC6, CSBTFIIH1TFIIH2TFIIH3TFIIH4MMS19RPB1RPB2RPB3RPB4RPB5RPB6RPB7RPB8RPB11RPB12Alternative Excision Repair (AER)UVDESMC6RAD51RAD54RAD54L2EXO1Cross PathwayLIG1LIGKPCNAPNKPHMGB1RFC1RFC2RFC4RFC3_5RPA1RPA2RPA3Mismatch Repair (MMR)MSH2MSH3MSH6MSH4MSH5PMS2MLH1MLH3Homologous Recombination (HR)RAD50MRE11NBS1ATMRAD51L1RAD51L2RAD52BRCA2EME1MUS81RECQ1BLMRECQL5RMI1TOP3ATOP3BSLX1SLX4GEN1Non-Homologous End Joining (NHEJ)KU70KU80DNAPKcsARTEMISAPTXAPLFPOLLXLFXRCC4LIG4Replicative Polymerases (Pol)POLA1POLA2POLD1POLD2POLE1POLE2POLG1POLG2Translesion Synthesis (TLS) Polymerases (Pol)POLHPOLKPOLQREV1REV7REV3L

Paper: PMC6264785
